Paper: PMC6238291
Gene lists read by software from the paper's tables and supplementary files (Rummagene). Names were converted to human gene symbols, whatever the organism studied; row order is not kept.

Column: 12885_2018_Article_5060.nxml--Gene_Symbol
Caption: differential expression in ccRCC tissues compared to normal tissue according to TCGA database (Table **3**)  mRNA expression level of FABP family in ccRCCFABP1FABP2FABP3FABP4FABP5FABP6FABP7
Genes (36): AHNAK2, ANGPT2, ANGPTL4, BHLHE41, C3, CA9, COXFA4L2, CP, CXCL10, CXCL11, CXCL9, CYP2J2, DNAH11, EGLN3, ENO2, ENPP3, ESM1, FABP7, FCGR3A, GBP5, HILPDA, HK2, IGFBP3, LOX, NETO2, NNMT, NPTX2, PCSK6, PDK1, PNMA2, RRM2, SCD, SLC16A3, TMEM45A, TNFAIP6, VWF

Column: 12885_2018_Article_5060.nxml--Gene
Caption: differential expression in ccRCC tissues compared to normal tissue according to TCGA database (Table **3**)  mRNA expression level of FABP family in ccRCCFABP1FABP2FABP3FABP4FABP5FABP6FABP7
Genes (7): FABP1, FABP2, FABP3, FABP4, FABP5, FABP6, FABP7
